Paper: PMC3931319
Gene lists read by software from the paper's tables and supplementary files (Rummagene). Names were converted to human gene symbols, whatever the organism studied; row order is not kept.

Column: 1471-2407-14-81.pdf-4-MDA231
Genes (25): ACTG1 ALDH1A3 BCAT1 CEP55 CSAG1 CST3 EPCAM KATNAL1 KLK5 KRT6A LAD1 MAP3K20 MGP OLFML3 PAFAH1B1 PAK2 PBK RARRES1 RHOBTB3 SACK1D SERPINA3 SPANXB1 TOP2A XAGE1A XAGE1B

Column: 1471-2407-14-81.pdf-5-Gene_symbol
Genes (39): AURKA BARD1 BUB1 CCNA1 CCNB1 CCNB2 CCNE1 CDC20 CDC25A CDC45 CDKN1A CENPA CENPE CENPF CHEK1 CKS1B CSE1L DSN1 GADD45B KIF11 MAD2L1 MCM3 MDC1 NBN NCAPG NDC80 NUF2 POLA1 PPP2CA PRIM1 PTTG1 RFC4 RFC5 SLC35B2 STAG2 TUBB USP1 XPO1 YWHAH

Column: 1471-2407-14-81.pdf-6-MCM6
Genes (42): BIRC5 BUB3 CDC7 CDK6 CHUK DSCC1 DYNC1H1 DYNC1LI2 E2F2 E2F3 FBXW11 ITGB1 KIF22 KPNA4 KPNB1 MAP2K4 MAPK13 MCM10 MCM2 MCM5 NEDD8 NEK2 NEK6 NUF2 PLK1 PPP1CB RAD21 RALA RBL1 RFC3 RPA1 RPA2 RPA3 RPS6KB1 SPC25 TGFB2 TNPO1 TOP2B TUBA1B TUBB2A TUBG1 YWHAB

Column: 1471-2407-14-81.pdf-7-IPO5
Genes (40): ANAPC11 BUB1B CAPZA2 CCNA1 CCNE1 CCT8 CDC23 CDC25C CDKN1A CHEK1 CHTF18 CUL1 DYNLT3 INCENP JUNB LIMK2 MIS12 MYL5 NCAPD3 PCNA PDS5A PIK3R1 PPP2R5B PPP2R5C RAN RASSF1 RB1 SKP1 SMC2 SMC4 TENT4A TFDP1 TGFBR2 TOB1 TP63 TUBA1C WEE1 YWHAQ YWHAZ ZW10

Column: 1471-2407-14-81.pdf-8-RAC1
Genes (22): APAF1 BARD1 BIRC2 BMF CARHSP1 CASP3 CFLAR FOS GADD45B HSP90AA1 HSPA12A HSPA6 HSPB1 MAP2K4 MAP3K1 MAP3K4 MAPK9 PAK2 RIPK1 SENP2 TNFRSF6B YWHAQ

Column: 1471-2407-14-81.pdf-11-SNORA7B
Genes (35): ANKIB1 ANO6 ARL6IP1 ASNSD1 CEBPG CTCF DDX18 DDX3X DENND11 DYRK1A EGR1 FNIP1 GPBP1 H2AC17 H2AC6 H3C13 H4C12 H4C15 HOXB6 LHFPL2 MARCHF7 NAE1 PPAT PPP1CB PPP4R3A PTP4A1 RAB11FIP1 RBBP8 RHNO1 RSBN1 SKAP2 SUPT16H TMED10 USP34 ZWILCH

Column: 1471-2407-14-81.pdf-12-NRBF2P4
Genes (41): ABRAXAS2 ARL1 ATAD2 ATP6V1C1 BRMS1L CDR2 CHUK CRK CSNK1A1 CSNK1G3 CUL2 DCP2 DDX50 DHX32 DICER1 EFCAB14 EFR3A FAM168B FBXO11 FBXW11 FUBP3 KPNA4 LRPPRC MOB4 NCKAP1 OPA1 OSBPL9 OTUD4 PIGA PRKAR1A PRRC2C PTBP3 RIMOC1 RIOK3 SKIC3 SLC25A24 SLC30A9 THAP12 TJP1 UBE2G1 UBQLN1

Column: 1471-2407-14-81.pdf-13-GPSM2
Genes (43): API5 BMI1 BTBD3 CBL CDK19 CEP135 CILK1 CNOT6 CPSF2 CRKL CUL4B DCAF6 DOCK7 FBXO34 G3BP2 GBE1 HECTD1 IRF2BP2 LARP4B MAP2K4 MBNL1 MRPL35 MTX3 NUDT21 OARD1 PAPOLA PDS5A PHF20L1 PUM2 RAPH1 RBM17 RBPJ RIPK1 RMI1 RNMT RUNX1 SMG1 THUMPD1 TOMM20 TULP4 UBP1 USP16 VIRMA

Column: 1471-2407-14-81.pdf-14-NAMPT
Genes (40): AFF4 ANKRD28 ARL4A BEND7 CCP110 CGGBP1 CKAP5 DCK E2F3 EML4 ERCC6L ERI1 FEM1C FEZ2 FOXJ3 HNRNPR IPO5 KIF5B LPP MAP3K20 MAPK1IP1L NRDC NT5DC3 NUF2 PABIR2 PALS1 PHTF1 PPP1CC PPP3CB PRSS23 RAD51AP1 RBM25 RND3 SERBP1 SLF2 SOCS4 STAG2 TBL1XR1 TMEM123 WDR36

Column: 1471-2407-14-81.pdf-15-MAPRE1
Genes (41): CAB39 CBFB CKAP2 CMPK1 DDX46 DR1 ECT2 FAABTP IPO8 KATNAL1 KBTBD2 KLHL5 LACTB MAP3K4 NCAPG2 OGA OXSR1 PAFAH1B1 PDCD6IP PLK4 PTPN12 PURB RAB23 RAB8B RAP2A RP2 SEH1L SETD2 SPEN STK4 TMED5 TMPO TNPO1 UBE3A USP1 USP9X WEE1 WT1 ZNF106 ZNF451 ZZZ3

Column: 1471-2407-14-81.pdf-16-NIN
Genes (41): ASXL1 CCNB1 CENPE CEP55 CHST15 DEK EHBP1 ENC1 FAM107B FBXO5 GCNT1 GMFB GNG12 GPAM HERC4 HSDL2 IL7R KIF11 KIF14 MBP MIS18BP1 NEK2 OSBPL3 PAK2 PHF3 PPP4R1 PTPN11 RASA1 RUNX2 SLF2 SMAD5 SMARCA1 SOX9 SPRY4 STK38 SUZ12 UBE3C VMA21 XPO1 YAP1 ZNF22

Column: 1471-2407-14-81.pdf-17-NMT2
Genes (32): ACSL4 ANLN AP1S2 BCAT1 BIRC2 CALD1 CAV1 CAV2 CDK6 CENPF CLIC4 CTNNAL1 DCBLD2 DESI2 DLGAP5 FAM3C FNDC3B FRMD6 GCNT2 KIF23 MID1 NCAPG PBK PCNX4 PDGFC PRKCA SACK1D SERTAD2 SNAPC1 TACC1 TGFBR2 TOP2A
